Paper: PMC4980183
Source: Rummagene, which extracts columns of genes from supplementary tables. Genes are given as human symbols even where the study used another organism, and not in the table's order.

Column: v1.xml-Table_2-Gene
Genes (8): ACACB, EGFR, FGF2, IL22, NTRK2, NTRK3, PLAU, SOX10
